Paper: PMC8053379
Source: Rummagene, which extracts columns of genes from supplementary tables. Genes are given as human symbols even where the study used another organism, and not in the table's order.

Column: peerj-09-11203-s001.xls-mRNA_EAST_vs_EGFP_DE_ALL-gene_id
Caption: Raw data  Click here for additional data file
Genes (918): ZNF3, SLC39A4, COL1A1, KDM6A, FUS, USP6NL, LARS1, PTMA, TRRAP, SRRM2, LTN1, TMEM214, PTGDR2, ZNFX1, RAVER1, PFKFB2, PDXDC1, ZNF18, MED13L, RANGAP1, PMFBP1, CFAP36, CDC73, NDUFA1, LCOR, PCDHGB5, MIDEAS, DOK7, VKORC1L1, ZNF10, CIBAR1, TACC2, PITRM1, DRAP1, KRABD5, MUC1, SEPTIN7, HCFC1, LARP7, ZNF761, PTPN12, STAT6, PMEL, NAP1L1, HDAC8, PI4KA, PILRB, MECP2, MEST, FLG, POC1B-GALNT4, IFT140, XRCC3, SMC1A, CDK4, SMIM12, RAP1GAP, ZNF615, TEF, BRD3OS, MRPL13, RPL11, HDAC4, LITAF, ASCC2, KANSL1L, UBR4, IPO8, SAMD12, BLTP1, ARHGAP12, FBXL8, ZACN, NKD1, CNOT9, KMT2C, ZNF28, USP16, ZNF184, CRTAP, PAFAH1B1, IFNGR1, EXOC3, SEPTIN9, ZNF74, DENND4B, POM121C, KDM6B, LRP1, B3GAT2, ANKRD11, SHLD2, TRIM4, CPSF6, EFNB2, SPNS2, OCIAD1, H3C12, CCDC12, NR1I3, C6orf132, PFDN5, TRIM32, ARMCX4, GMFB, RNPS1, FBXW11, PEX5, GRK6, BIRC2, RPS23, ATP6V1G2, SLC10A1, NEURL4, DYNC2H1, HOXC6, MEIS2, PHKB, PROX1, ARPC5L, SYNE1, PLLP, RAB11A, LMNA, SFT2D2, PRELID1, GPS1, MROH1, PCDHGA12, MPND, GLT8D1, SYNE2, ZBED3, CSNK2B, BICRA, PCM1, SYNC, TOMM5, ZFHX3, PLXNB2, COCH, NFATC3, TXNDC11, YWHAZ, ZFHX2, GPR22, WDR83OS, KPNB1, FARP1, MYSM1, MACIR, UBXN1, TMEM80, PRMT7, CENPW, SUPT5H, MEF2D, USP49, GTF2A2, PHB1, ATRX, MMS19, DGKZ, TUBB1, CAP1, RBM17, MIEF1, PON2, RPL18, UBE2V1, HSFX3, IDI2, PARP9, SNAPC5, STX6, SRRT, USP48, RPL13A, SEC31A, SPEN, SUCLA2, CLASP1, ZSWIM8, PRAG1, TGFBRAP1, UGDH, CD55, ATP5MF, CHD4, TSFM, PLA2G2A, CASKIN1, RAD23B, PIGB, RHOC, RNF128, PCF11, AFAP1, CCSAP, ANKFY1, ATP5ME, ATG2A, ATXN2L, AHCTF1, HTATSF1, CDC42, ABR, SRPX2, MYBBP1A, PIK3C2B, PRDX5, RUVBL1, HDAC1, CNOT12, SORBS2, UBAP2L, IMMT, BCLAF3, FGD4, ANP32B, COQ8B, HELZ2, IGFBP7, HADH, UBA3, STAT1, SSBP3, KAT6B, PKP4, CHTF8, NRDC, ETFRF1, RPL13, PDX1, SLC22A23, MYO10, KAT6A, BCL9, LTO1, ATP8B4, ZC3H12C, POU5F2, MATN2, SMAD5, TENT2, PFDN6, RPL35, ANP32E, ARID4B, MXD3, SLC18A2, NRF1, HNRNPAB, ZNF703, INTS9, RSPH10B, STK24, FOXP1, SPATA31H1, ENY2, NOL8, IL17D, DENND1C, IFT20, SLC35A2, RPL35A, TAB2, HADHA, CANT1, URGCP, GEMIN2, STX16, MPLKIP, BCAP31, CP, MMEL1, FAM222B, IFNGR2, FBXW7, TRMT1, MMACHC, TAP2, CD72, STUB1, PPP6C, PET100, NFAT5, MCF2L2, ERGIC3, HACD3, NKAPD1, DDX11, FAM81A, ALG11, ASPSCR1, SYVN1, NDRG1, TSLIG3B, BAZ2A, PPARG, PPM1B, PKIG, TBCB, FAS, PTK2, AHNAK, HNRNPA3, NDUFB1, LIMA1, BMAL1, UBAP1, KMO, DPF2, CEACAM1, DCAF13, SMARCE1, MAML1, ANO1, TRIO, ENTPD1, ZNF75A, NDUFB2, PHTF1, MID1IP1, SCAF1, PGRMC2, CIRBP, ZNF516, RPL8, ADCY3, BTBD3, CIDEB, PFN1, RAD51AP1, DCAKD, TRMT112, IMPA1, SMARCA4, SLC4A11, IGF1R, BCAS3, EMILIN3, RNF213, PHTF2, FAM220A, ZC3HAV1, FSD2, SKP1, SEPTIN2, ANKRD6, LTBP3, ARHGEF10L, TBC1D31, ENTPD2, PDCD4, GRIN2D, EXOSC8, ATXN10, CGGBP1, TMEM218, ZBTB43, CKMT1A, URM1, SH3YL1, MBNL2, ACIN1, NPIPB5, ATG4C, SAP18, SEZ6L2, RPS7, S100A2, HNRNPH3, XBP1, RARG, CLASP2, ATP2B1, ABTB1, VPS37B, MCM3AP, TJP2, DNAH11, TYW3, STK36, COA6, FASTK, TUBB6, RNF145, TATDN1, PTCH1, KMT2D, CBFB, DMTN, GSTP1, SUPT20H, HM13, PPP1R13B, ASNSD1, BCL11A, ACADM, CPEB3, MEN1, SLCO2A1, CSDE1, CTNNA1, HAS3, TAF1D, PLEKHB2, SSR1, EML5, PRDM2, PLEC, KANSL1, HARS2, TOMM7, BTF3L4, APBB2, CNTD1, ADNP, SGK3, ARMCX3, SNX22, PKM, DAZAP2, ACOT7, CTDP1, H4C13, BROX, MED12, STRBP, EML4, NDUFS6, LRP6, BCORL1, TFEB, CAMSAP2, CREBBP, SERF2, DSP, TNK2, PALLD, PDCD5, CPM, RNF4, RABEP2, KLC4, P2RX4, C1QTNF3, OR2I1, TAF5L, TCTN3, HECTD4, KRT8, ARID1A, HACD4, CHD1, MISFA, USP33, HNRNPH2, LAS1L, RPS27, ASAH1, ELF1, GUK1, ZNF841, HSFX4, SLC30A5, KIAA1549, PPP1R27, DBI, RPS2, RUNX1, PCMTD2, CCDC73, NKX6-2, GART, SH3D19, SCMH1, NCOA6, TYK2, RAN, AKT1S1, ACVR1B, AMN1, PHLDB2, TRIM27, TRIM7, AMZ2, FBXL17, FOXM1, DRC8, ERLIN2, GLIPR1, SERPINB6, R3HCC1L, NEK11, CEP85, ZNF638, ZNG1F, TAF1C, HMGA2, PRRC2C, CCNE2, ARFGAP1, KDELR1, AHDC1, FGFR2, ZFP36L1, METTL6, USP21, ORMDL1, DCLRE1C, PML, RAB7B, CPOX, COPZ1, LSM12, WNT5B, FUZ, GPR35, CRACD, CELSR2, TULP2, SMCO4, CIMIP2A, C7orf25, HSPG2, PSMC3, UBA52, CDRT4, RALBP1, ACTN1, LSM7, SMARCAD1, CABP7, UBE4A, SLC7A7, SON, EP400, DIDO1, ITSN1, CFAP57, ANKS1B, RBM42, CAST, ASCC1, ESYT2, DCDC2B, LEPR, PPP4C, SP110, TIMP1, MATCAP2, RBM33, RPL31, EDF1, ERI1, GPM6B, ZNF593OS, TANC2, TSPAN14, PEAK1, POM121, FRYL, TTC21A, YAP1, KIF21B, ZFPM1, CSNK2A1, LGR5, PARVA, NDUFS5, YLPM1, PDCD10, CMIP, MORF4L1, TRIM37, SLC30A6, NCOR2, DALRD3, TMCC3, NPC2, NAA38, CFAP73, TCTN1, PRSS23, BCAT2, LOC122455342, KCNC3, DST, TRIM59, TRIM66, KMT2B, UCKL1, ATP2A2, BRD4, SYNPO, ADAM20, UGP2, EPHX1, XIAP, OSBPL2, RBPJ, ATP6V1C2, AP3B1, SCAND1, RAPH1, TMCO1, LAMA5, ABCB8, SRP14, RREB1, ZNF865, CLDN6, RAD52, SLC39A6, DYNC1I2, YIPF1, SLC19A2, SCARB2, TPM1, ATN1, HIPK2, COBL, KDM4B, AKAP13, SEMA4D, PIK3CB, DLGAP4, ZNF567, ADGRG1, MEMO1, NECAP1, FASN, NOTCH2NLA, PIGN, IFNLR1, ZNF283, HNRNPD, TMA7, NPIPB4, RRM2, RPL30, RILP, UBP1, BEST1, LSS, KMT2A, CBLN3, COX14, TBC1D15, SMIM8, TGFB1, RHBDF2, GAN, SLC35A3, TNKS, GPAT4, AHNAK2, PHKG1, UBE2D2, MYCBP2, PLCXD1, RERE, HMBOX1, SECISBP2, CAPN12, RPL37A, MX2, NEDD4L, HNRNPDL, SLC29A1, NUP214, RNF38, VPS35L, CBFA2T2, HNRNPUL1, PPIP5K1, TMBIM6, RPL23, SLC9A7, ATP5MC2, USP20, UBE2K, CD63, GPI, ZFAND6, HBP1, RALGPS1, GRSF1, USP45, ADAR, PABPC4, GRAMD1A, UQCRC2, ST3GAL3, DENND3, SAMD4B, SLC67A1, CEP44, GCSAM, TCP11L1, HMGN2, GSTM3, ARHGEF9, SERINC4, CTNND1, TMEM222, BRD1, AP3D1, ELOC, RALB, IGSF9, CCDC175, SRCAP, VTA1, CACNG8, FAM177A1, EPS8, MTLN, WIZ, RNF111, C11orf98, ZMIZ1, GCA, NR2F2, NAP1L4, TAGLN, MARCHF1, COX7A2, GSN, ZNF143, ODC1, RBM6, NAT9, CASP4, CALU, TRIM3, MRPL33, C19orf53, SPC24, CFAP44, HARBI1, SYK, OXSR1, DHCR24, LSMEM2, PTGES3, ATXN7L3, SLC35B1, HNRNPU, NLRP1, DTNBP1, SETD1A, RPL36A, ARHGEF11, CNOT6, RPL36, ALKBH6, PRKAR1B, LRRC8D, MRNIP, OXA1L, MIDN, SERPINA1, TMEM33, RPL5, CPT2, M6PR, EPB41L2, CTDNEP1, TRIM16, HNRNPA2B1, AGR2, TMEM87A, SLC5A2, PTOV1, SEC16A, TSPAN31, CTNNB1, UQCRB, DNM2, PARD3, ZNF532, RSPH9, SMC4, CLK2, PCBP2, ATM, PTPN2, RNF6, MMADHC, CLTC, AFDN, CABIN1, RPL37, ZNF326, RPS6KA3, TPK1, HOMER3, MPC2, BCL11B, LONP1, VPS13D, CEP57, PTPRF, SH3GLB1, ISG15, VOPP1, MRTFA, KDM4C, RAB12, RBM26, NPIPB12, NR4A1, SOCS4, FAM161B, MICAL1, ITGB1, RPL21, SRGAP1, GMFG, MLXIP, DOC2A, TCEAL4, AAK1, ZNF107, PDIA6, PRR13, PSMC2, FANCL, NAV2, WDHD1, CACHD1, HNRNPM, IP6K1, TRIOBP, COL27A1, ASXL2, ZC3H4, ZNF320, SARM1, RPL28, SMG1, RBIS, CREB3L2, MIMS1, BCAM, MYL6, EFCAB10, HSPA8, KRABD2, TMEM200B, DENND2A, GAA, H2BC4, RPL15, ILRUN, NACA, ACSBG1, RPL38, FTO, DOCK9, PRR12, LBHD1, NEDD1, MICAL3, SPAG9, EIF3L, TCEA1, PLEKHA7, ILF3, PLCB1, TMEM150A, BPTF, DDX5, LRPAP1, RPL34, PTPN21, MAVS, SLBP, PAGE4, PPP1R18, RPL27, AFF1, FAM47E, STRADB, ESRP1, SLA2, MAST4, EVPL, GLOD4, TMEM223, CTBP2, TNRC18, FNDC3A, FGGY, SLC9A6, CDH1, HARS1, KIAA1217, HMOX2, POLR2A, FAR2, DNAAF1, CASP3, UVSSA, MATR3, DTX2, TVP23C, BNIP2, DISC1, CCNK, HUWE1, PTPN23, BCL9L, MAP2K4, MORC2

Column: peerj-09-11203-s001.xls-mRNA_EAST_vs_EGFP_DE_ALL-gene_name; peerj-09-11203-s001.xls-Sheet1-gene
Caption: Raw data  Click here for additional data file
Genes (916): ARFGAP1, ARPC5L, UBA3, DALRD3, UBA52, TSPAN14, ARMCX3, HMBOX1, TCTN1, RAN, ORMDL1, DTX2, AP3D1, VKORC1L1, RARG, PLCB1, SYNC, MATCAP2, NLRP1, CAPN12, CASP4, HARS1, MEN1, ERI1, PLXNB2, HUWE1, ZNF638, CTNNA1, NCOA6, BRD1, RPS27, TAGLN, TAF1C, ZC3H12C, GPR22, DOCK9, DENND4B, ST3GAL3, SP110, CMIP, FOXM1, BEST1, SAP18, ATP8B4, ODC1, SPATA31H1, PTGES3, IPO8, KDM6A, TMCO1, FAM222B, PRSS23, YIPF1, MAP2K4, FAM220A, TRIM66, GLIPR1, ESRP1, SSR1, TYW3, PHTF1, EPB41L2, BLTP1, PDCD10, NAP1L4, NDUFB2, SGK3, PET100, ARHGEF11, PTPN23, USP48, PDXDC1, H4C13, NCOR2, CD63, ASXL2, TTC21A, GRAMD1A, ZSWIM8, LAMA5, ATG2A, ZFHX3, RPL27, FGGY, NFAT5, MIEF1, CREB3L2, SON, CPEB3, COQ8B, HDAC1, PCF11, SEPTIN9, FRYL, RPL5, RABEP2, SRGAP1, TEF, PITRM1, CEACAM1, ZBTB43, UBAP2L, MPND, PGRMC2, BRD3OS, FLG, TMEM222, MATR3, TNK2, RPL34, SRCAP, HACD3, DNM2, PCBP2, TFEB, NR2F2, KMO, BCLAF3, PTGDR2, MAVS, PPP4C, DIDO1, KRABD5, SMAD5, KMT2A, DST, TXNDC11, ATXN7L3, PALLD, PARVA, ETFRF1, LSM7, MMACHC, KRT8, CDRT4, KLC4, PFDN6, SLBP, TBC1D31, UBE2V1, TAF5L, STUB1, PIGB, AP3B1, STX16, MYL6, WDR83OS, KDM4B, SYNE1, MCF2L2, CFAP44, PPP1R27, IL17D, CSDE1, PRR12, CPM, CLASP2, GRIN2D, MROH1, HNRNPDL, CIDEB, CCDC73, RBM42, TMEM80, PARP9, HSFX3, ENY2, PABPC4, NFATC3, GMFB, CEP44, HACD4, SETD1A, LSM12, LBHD1, COX14, UVSSA, FUS, DYNC1I2, GAA, SLC30A5, KPNB1, PFDN5, MED13L, NAP1L1, CBFA2T2, PCM1, FGFR2, ABCB8, KIAA1217, FTO, HNRNPH2, RSPH9, KDM4C, ADNP, PHB1, DYNC2H1, PLEC, CAP1, GEMIN2, PRELID1, C6orf132, RALGPS1, RALBP1, COBL, STAT1, SARM1, ZNF615, IP6K1, TNRC18, EPHX1, ZNF3, FAR2, MEST, PRDM2, UBP1, PRMT7, TCEA1, LIMA1, KRABD2, HMGA2, VTA1, PTPN12, PIGN, HADHA, C1QTNF3, SLC39A6, PPM1B, AKAP13, RNPS1, STRBP, RBM6, URM1, GAN, GLOD4, CSNK2B, SLC39A4, IGSF9, IDI2, GART, PHKB, UBE2D2, DENND3, PIK3CB, AAK1, SRP14, UCKL1, SCAF1, BRD4, KMT2D, CD55, OCIAD1, ATG4C, RBPJ, RPL31, RBM17, CBLN3, SLC4A11, POLR2A, CHTF8, GUK1, EDF1, ANP32B, PKM, PTMA, ZBED3, PDCD4, HNRNPU, CTNNB1, RUVBL1, SEMA4D, CACHD1, TYK2, ENTPD2, PTCH1, DENND2A, CHD1, ELOC, ITGB1, BICRA, PTK2, HMOX2, AFAP1, MIDN, PFKFB2, RRM2, KANSL1L, DMTN, SLC19A2, USP6NL, COL27A1, COCH, SMIM12, BCAS3, DISC1, ASCC2, SYK, SH3GLB1, STRADB, PEAK1, SLC29A1, CIBAR1, ADGRG1, SERINC4, BIRC2, RNF128, TRRAP, NDUFS6, CNOT12, EXOSC8, PARD3, ANKFY1, AFF1, RPL23, BNIP2, DRC8, VPS35L, ATM, RHOC, HIPK2, SLC7A7, ARHGEF10L, HOMER3, RNF145, IMMT, MORF4L1, LAS1L, RPL37A, DTNBP1, PRDX5, SMC4, LARS1, BCL9L, KAT6A, R3HCC1L, PHKG1, ACTN1, NDUFS5, BAZ2A, TSPAN31, DOC2A, TACC2, CP, PI4KA, MATN2, ARID1A, PRRC2C, CDC42, TULP2, EPS8, GCA, RAB11A, HOXC6, DBI, URGCP, ATP6V1C2, HECTD4, KDM6B, PTOV1, CALU, ARID4B, DPF2, KANSL1, MIMS1, TSFM, FANCL, RPS2, PROX1, TRIM3, ATP5MF, RPS6KA3, COA6, SLC35A3, SMC1A, CRTAP, FAM161B, EML5, SEC31A, UBE2K, GTF2A2, CEP57, RNF38, TIMP1, XBP1, FGD4, HNRNPM, HNRNPH3, CAMSAP2, AHCTF1, PDX1, ADAR, FAM81A, FSD2, SUPT5H, OR2I1, POM121, MORC2, ILF3, ACADM, BCAM, SLC5A2, GSTM3, RPL36A, LTN1, CBFB, ASAH1, VPS37B, H3C12, PMFBP1, ATP2B1, USP16, IFNGR1, DHCR24, RPL37, DOK7, CDH1, TPM1, NR4A1, MXD3, NECAP1, MAML1, ATRX, TGFB1, IFNLR1, ERGIC3, GCSAM, TNKS, ASCC1, RPL15, HSPG2, NOL8, TMCC3, ACIN1, TRIM4, HCFC1, SMARCAD1, CLTC, ZNF143, SMARCA4, RAVER1, EMILIN3, NEDD1, SCMH1, RPL30, HNRNPA3, UGP2, TOMM7, PON2, MUC1, PLEKHA7, UBR4, ARHGEF9, HM13, ZFP36L1, VOPP1, NRF1, HNRNPUL1, SLC22A23, MYO10, LSS, METTL6, ZACN, CRACD, DGKZ, GMFG, NDRG1, MCM3AP, PPARG, IGFBP7, RSPH10B, CSNK2A1, RNF111, BCAT2, MPC2, ZNF516, TUBB1, NEURL4, TMEM223, RNF4, SSBP3, PLLP, ATXN2L, FAM47E, MIDEAS, SRPX2, KDELR1, FOXP1, DAZAP2, CLASP1, ZNG1F, ZNFX1, CPOX, ZNF865, EVPL, PEX5, ATP2A2, RNF213, SECISBP2, C19orf53, SNX22, HSFX4, CCDC12, GRSF1, TMEM200B, SEPTIN7, ANP32E, EFNB2, ANKRD11, HDAC8, USP21, UBE4A, DNAH11, TCEAL4, DLGAP4, ITSN1, SAMD4B, PRAG1, FBXW11, DCAF13, STX6, SLA2, RPS23, EIF3L, WIZ, KCNC3, TMEM87A, GRK6, TRIM59, IGF1R, NR1I3, AHNAK, ZNF18, PPP1R18, NAV2, CPT2, UQCRC2, CPSF6, TVP23C, PCDHGA12, EML4, RPL18, LTO1, HSPA8, HARBI1, ILRUN, MED12, PPIP5K1, ZFPM1, PFN1, RBIS, CCDC175, HNRNPD, ZNF567, PIK3C2B, ISG15, ZNF703, BCL9, MID1IP1, SOCS4, PCMTD2, PPP1R13B, ZFHX2, CLK2, ADAM20, NDUFA1, SMCO4, NKAPD1, MEIS2, RPL28, RHBDF2, COPZ1, NEK11, SORBS2, CCNE2, YWHAZ, XIAP, BTBD3, AHDC1, AHNAK2, MACIR, ASNSD1, STK24, ZNF326, IFT140, PTPRF, NDUFB1, SYNPO, BMAL1, PAFAH1B1, NRDC, CASKIN1, DDX11, CCNK, ACVR1B, B3GAT2, GLT8D1, TSLIG3B, LRP6, RREB1, C11orf98, TOMM5, MBNL2, UGDH, ZNF283, LMNA, YAP1, SCAND1, SMG1, STAT6, ZNF532, ARMCX4, SERPINA1, BCL11B, XRCC3, DENND1C, MRPL33, SEC16A, MLXIP, NPIPB4, NACA, CFAP73, CD72, GPR35, SLC35A2, RPS7, TMEM33, TBCB, HNRNPAB, ATN1, MMS19, PSMC3, AKT1S1, LRP1, M6PR, FAM177A1, CNOT6, SEZ6L2, BROX, SLC9A6, SERF2, MRPL13, BPTF, LONP1, ZC3HAV1, MYSM1, ZNF107, GPS1, RAPH1, MECP2, PPP6C, BCORL1, ZNF184, LRRC8D, BTF3L4, NPIPB12, NPC2, HTATSF1, POU5F2, PRR13, RBM33, NKX6-2, CNOT9, LCOR, HMGN2, ZNF841, FASTK, FUZ, INTS9, CENPW, UQCRB, CTDP1, RAB12, TAP2, CIMIP2A, TMBIM6, YLPM1, IFNGR2, PAGE4, ADCY3, SRRT, CASP3, SCARB2, FNDC3A, UBAP1, P2RX4, SAMD12, SLC35B1, CHD4, ZC3H4, CEP85, SLC67A1, FBXL17, NUP214, CACNG8, SNAPC5, ATP5MC2, RPL35, KIAA1549, LARP7, RBM26, HNRNPA2B1, ESYT2, GPAT4, TJP2, ZMIZ1, ANO1, DNAAF1, AGR2, EXOC3, ALG11, NPIPB5, SHLD2, CGGBP1, RPL11, WDHD1, TRIM16, CTNND1, RERE, NEDD4L, SUCLA2, RAD23B, DSP, TMEM218, CDK4, RAP1GAP, SMARCE1, KAT6B, BCAP31, IMPA1, DDX5, STK36, SPC24, TRIO, NAA38, APBB2, PLEKHB2, PLA2G2A, ZNF28, CCSAP, TRIM27, MICAL3, ATP5ME, CREBBP, ANKS1B, C7orf25, COX7A2, CFAP57, ZNF75A, RAD51AP1, HADH, TRIM37, DCDC2B, PLCXD1, USP45, GSN, MTLN, RAB7B, MISFA, EP400, FASN, CDC73, TUBB6, TATDN1, NPIPB3, NKD1, PKIG, KMT2C, TRIOBP, SOD2, RPL8, RANGAP1, RNF6, MEF2D, MRNIP, TRMT112, PTPN2, HBP1, CFAP36, ABTB1, RPL38, CTDNEP1, SYVN1, TCP11L1, SH3YL1, PML, PHLDB2, LSMEM2, PKP4, DRAP1, MX2, FBXW7, TAF1D, KMT2B, RPL36, LRPAP1, ACOT7, TCTN3, LEPR, TRMT1, TBC1D7, POM121C, CELSR2, GPI, SUPT20H, SLC30A6, PCDHGB5, RILP, BCL11A, TBC1D15, HDAC4, NAT9, UBXN1, CABIN1, MAST4, CTBP2, HARS2, RALB, RPL35A, SLC18A2, USP33, GPM6B, GSTP1, LGR5, SRRM2, SLC9A7, ATP6V1G2, ALKBH6, TRIM7, DCLRE1C, PRKAR1B, CNTD1, SERPINB6, ZNF761, TANC2, MICAL1, SYNE2, S100A2, FAS, ASPSCR1, MYBBP1A, AMZ2, CANT1, PILRB, FARP1, USP20, LITAF, RAD52, PTPN21, TPK1, ENTPD1, SH3D19, USP49, SPEN, MPLKIP, HAS3, ZNF74, FBXL8, RUNX1, RPL21, ZNF10, ELF1, TGFBRAP1, CLDN6, CIRBP, SLC10A1, POC1B-GALNT4, KIF21B, TMEM150A, PDIA6, TENT2, RPL13A, LTBP3, ATXN10, MRTFA, MEMO1, OXSR1, PDCD5, VPS13D, AMN1, ABR, COL1A1, HELZ2, ARHGAP12, SFT2D2, ANKRD6, OSBPL2, MMEL1, PSMC2, SPNS2, AFDN, ZNF320, TAB2, IFT20, TMEM214, CKMT1A, MMADHC, ZFAND6, TRIM32, ACSBG1, NOTCH2NLA, SPAG9, OXA1L, DCAKD, CAST, ERLIN2, SLCO2A1, SKP1, PHTF2, TMA7, WNT5B, SMIM8, CABP7, MYCBP2, RPL13, EFCAB10, PMEL
